Gene lists read by software from the paper's tables and supplementary files (Rummagene). Names were converted to human gene symbols, whatever the organism studied; row order is not kept.

Genes (7): CTNNB1, CXCL8, CXCL14, NNMT, TNFAIP3, PTCH1, CALD1
Column: 40709_2020_Article_118.nxml--Gene_ID
Caption: databases. The role of sorted genes in colorectal cancer was curated and counted (Table **2**)  The differentially expressed CRC-associated genes curated from PubMedNNMTCALD1CTNNB1CXCL14PTCH1TNFAIP3CXCL8

Genes (12): ANP32A, CALD1, IL1R2, PPP3R1, HAPLN1, CXCL14, BST2, AGAP1, NNMT, DNAJB6, RGS1, CTNNB1
Column: 40709_2020_118_MOESM3_ESM.xlsx-Sheet1-Unnamed_1
Caption: Additional file 3: Table S3. Preliminary investigation of common and related differentially expressed genes of each microarray dataset

Paper: PMC7278058
